Source: Rummagene, which extracts columns of genes from supplementary tables. Genes are given as human symbols even where the study used another organism, and not in the table's order.

Genes (12): PRDM16, CD68, CCL2, PPIB, ESR1, SPP1, FASN, ADRB3, IL6, TIMP1, ELOVL6, HADHA
Column: nihpp-2025.10.17.683134v1.nxml-Table_1-Gene_Name_Mouse

Paper: PMC12632855
